Paper: PMC2602771
Gene lists read by software from the paper's tables and supplementary files (Rummagene). Names were converted to human gene symbols, whatever the organism studied; row order is not kept.

Column: gkn801.nxml--Gene_s
Caption: human cells, and the correct length target sequence duplication was found in 158/168 yeast, **2**  Integration of the transposon into the human embryonic stem cell genomeEIF2C3PHF15EPB41L3SEPT9MED12L
Genes (5): AGO3, EPB41L3, JADE2, MED12L, SEPTIN9
